Paper: PMC6692938
Source: Rummagene, which extracts columns of genes from supplementary tables. Genes are given as human symbols even where the study used another organism, and not in the table's order.

Column: 13148_2019_708_MOESM1_ESM.xlsx-Table_S6-Unnamed_1
Caption: Our primary cohort comprised 34 samples, including **1**  Table S1. Patient information for samples used in DNA methylation experiment. Table S2. Patient information for samples in replication cohort used in sensitivity testing of the CPC DNA methylation signature. Table S3. Multivariate factor analysis. Table S4. Primer sets for quantitative sodium bisulfite pyrosequencing. Table S5. GABA receptor DNA methylation status in CPTs. Table S6. Differentially methylated genes in cpc vs cpp showing differential expression and reverse correlation with DNA methylation in the promoter region of the gene. Table S7. Differentially methylated genes in cpc vs cpp showing differential expression and positive correlation with DNA methylation in the body of the gene. Table S8. 39 variables (encompassing 33 single genes) segregating CPCs and CPPs. Table S9. Comparison between CPC-specific DNAm signature classification and the Heidelberg classifier. (XLSX 108 kb)
Genes (31): PRPF31 SORBS2 EYA4 S100B DRC7 LIMA1 DZIP3 MICAL2 PEBP4 ZBBX CAPS IL34 GPM6A AK1 PRAME BLCAP TTLL10 STRBP SLC38A3 C1orf35 PER2 DMTN WFIKKN2 CLIP2 SNED1 RBM24 CCDC150 LMO2 LRRC8C C11orf16 PLSCR4

Column: 13148_2019_708_MOESM1_ESM.xlsx-Table_S7-Unnamed_1
Genes (25): HELZ2 C1orf174 GMDS NTNG1 NAV1 SPON1 PACS2 RNF44 EPRS1 CSMD1 DIAPH3 ADCY8 UAP1L1 INF2 EPHA10 IGDCC4 EBF1 LPCAT1 TBX4 VARS1 PSMD11 C1QL1 RFX4 AKT1 SEMA6C

Column: 13148_2019_708_MOESM1_ESM.xlsx-Table_S8-Unnamed_1
Genes (33): PTPRS CHLSN METTL27 SYNE3 RXRA NAV2 PLIN1 AKT1 DYNLT4 ERAP1 PLSCR4 AK1 TNS3 ABTB3 DDO SFXN5 LDLRAD4 RPF1 LDLRAD3 TSNARE1 XXYLT1 CLYBL SDK2 FOXN3 WDR49 PER2 ITPKA SLC25A25 PLD6 NFIX WWC1 ZC3H3 GRK2
